Source: Rummagene, which extracts columns of genes from supplementary tables. Genes are given as human symbols even where the study used another organism, and not in the table's order.

Genes (68): PVALB, IL10, PTGS1, FKBP1A, HMGA2, YRDC, ZEB1, CCNE1, COL4A2, SMAD2, COL7A1, LOXL2, COL1A1, CORO2B, ADAM12, B4GALT7, LOX, VAPB, COL3A1, ZEB2, COL5A2, KLF4, CASP8AP2, SPRY1, VEGFA, AKT1, MSN, ESR1, SMAD3, ADAMTS9, IL1RAP, BMP7, PTEN, COL5A1, GATA3, ETS1, COL6A3, PTGS2, CBFB, ADAM19, LPAR1, CAV1, FGF7, HMOX2, COL2A1, SMAD7, MNT, FSTL1, COL4A3, FBN1, FZD8, EFNA3, CSNK2A1, COL13A1, CCN2, CDK6, COL1A2, SPARC, VAMP2, ATG9A, COL4A5, SMN1, SERPINH1, COL4A1, CDKN2B, CCN4, IL17A, MAFB
Column: bax030_Supp.xlsx-S6_miRNA-gene-Unnamed_7
Caption: this date, the number of experimental research reports on miRNAs increased rapidly (see online **supplementary Figure S1**)  Click here for additional data file

Genes (16): FZD7, SMAD3, RRM2, IGF1, PXN, VANGL1, SFRP2, SFRP1, VEGFA, SMAD7, THBS2, SUFU, FZD8, STEAP3, GLI2, HMGA2
Column: bax030_Supp.xlsx-S6_Regulator-miRNA-Unnamed_2
Caption: this date, the number of experimental research reports on miRNAs increased rapidly (see online **supplementary Figure S1**)  Click here for additional data file

Paper: PMC5467562
